Paper: PMC8216931
Gene lists read by software from the paper's tables and supplementary files (Rummagene). Names were converted to human gene symbols, whatever the organism studied; row order is not kept.

Column: ECE3-11-7713-s001.xlsx-TableS3-Unnamed_14
Caption: treatment (permethrin/nonparasitized, water/parasitized) in each of the 4 years (total N = 72; Table **S1**)  Tables S1–S5  Click here for additional data file
Genes (113): A2ML1, ABCC9, ADAMTS2, ADGRF4, AGO4, APP, ARHGAP32, ARHGEF12, ARID3A, ASS1, BCHE, BRF1, CACHD1, CACNG2, CDH5, CHD7, CNOT6L, CSE1L, CTSB, CYP51A1, CYRIA, DSCAML1, DUSP1, EDEM2, EFHB, ELMO1, FAM163A, FAT2, FBXO28, FCRL3, FMNL2, FNDC3B, FOSL2, FOXP2, FSIP2, GAL3ST2, GALNT5, GGCT, GLB1, GLG1, GOLM2, HAO1, HDHD2, HECW2, HSD17B12, HTR6, INTS14, ITPR1, KAZN, KCNAB2, KCNB2, KIAA1614, KIFC3, KLHL36, LLGL1, LRRC32, MATN1, MATN4, MCC, MPHOSPH9, MUSK, MVB12B, MYO18A, NDFIP2, NECTIN1, NOX4, NPDC1, NRXN1, P2RY2, PAFAH1B2, PARVA, PDCD4, PLIN3, PLPBP, PREX1, PRKCQ, QKI, RBM44, RNF157, RUFY3, SCN4B, SEMA3A, SFTPB, SLC66A1, SLC68A1, SLC9A9, SMARCA4, SON, SPON1, SRPK1, SSTR2, STRAP, TBC1D4, TBX18, TCF15, TDRD15, TEX55, TFAP2C, TNRC6A, TOLLIP, TRPC5, TSHZ3, TSSK6, TTC8, TYW1, UHRF1, UNC5D, VWA5B2, WARS2, WDR11, WDR7, WNT4, ZBTB7A

Column: ECE3-11-7713-s001.xlsx-TableS5-Unnamed_14
Caption: treatment (permethrin/nonparasitized, water/parasitized) in each of the 4 years (total N = 72; Table **S1**)  Tables S1–S5  Click here for additional data file
Genes (117): ADPGK, AFAP1, AGBL5, AGR3, AKAP1, ANK2, ANKRD50, APOOL, AQP4, ARVCF, ASIC3, ATP2B4, ATP6V1F, BOLA1, BTBD6, CAMSAP1, CAMTA1, CD151, CDK14, CDYL2, CERS2, CLIC6, COL3A1, CPLANE2, CRIP2, CROCC, CTSH, CUEDC2, DGKH, DHX16, DHX58, DNAH1, DNAJB8, DPYD, DRD3, DUSP4, EAF2, ELFN1, EPHB3, FASTKD4, FGD4, FGF12, FKBP7, FOXO6, FOXP1, GDF15, GJA1, GRIA4, HMGN5, HS3ST6, HTT, IDH3B, IFT81, IL10, INSYN2B, KIF21B, LETM2, LNX2, LPP, LRRC10B, LRRC3C, LTBP1, LZTS1, MAFF, MAP3K5, MBOAT2, MC1R, MDFIC, MIDN, MSI1, MSL1, MYOG, NFIA, NPC1L1, NTAN1, ONECUT1, PGF, PHC3, PHYHIP, PLPP3, PRR7, PTGER3, PUM1, RAB44, RECQL5, RNF26, RREB1, RYR2, SEPTIN12, SLC16A9, SLC35A2, SLC38A3, SLC44A2, SLC4A2, SMIM12, SMIM24, SNAI1, SOX5, SPDEF, STK25, STRA8, TAF3, TEDC2, TENM3, THRAP3, TLK1, TMEFF2, TRAF7, TSHR, UBALD2, VSTM2L, WDR43, WIPF2, XPNPEP2, XPR1, ZDHHC5, ZMIZ1
